Paper: PMC7329449
Source: Rummagene, which extracts columns of genes from supplementary tables. Genes are given as human symbols even where the study used another organism, and not in the table's order.

Column: 13058_2020_1295_MOESM4_ESM.xlsx-Cluster_1_vs_Cluster_2-Gene_Symbol
Caption: role, or novelty, of a gene candidate within a (breast) cancer setting—see Additional file **4**  Additional file 4: Table S2. This table contains sets of genes (mRNAs) from miRNA-mRNA networks, with accompanying information on logFC, adjusted p-values, information from the COSMIC database about frequency of mutations (predicted to be pathogenic), copy number variations (loss, gain) and information about known role in cancer. Additionally the table(s) also contains information about genes from CancerMine text-mining tool, e.g. if a given gene has been referred to as an oncogene, driver gene or tumour suppressor in literature. Genes are ranked based on mutational burden and CNVs
Genes (105): AIM2, ASB2, ATP8A1, BCL11A, BCL11B, BLK, BTLA, C3, CCL19, CCL2, CCL21, CCL5, CCR5, CCR7, CD19, CD27, CD38, CD3D, CD3G, CD48, CD5, CD6, CD79B, CD8B, CFH, CFHR3, CGN, CHST8, CR2, CXCL13, CXCL9, CXCR5, CXCR6, CYTIP, DEPP1, DOC2A, EEF1A2, ESR1, FAM234B, FCRL3, GATA3, H2AJ, HEXIM2, IGF1, IGL, IGLL1, IGLL5, IKZF3, IL33, IL7R, IRF4, IRF8, IRX5, ITK, KCNA3, KCNE4, KLRC4, LAMP3, LCK, LCP1, LDLRAD2, LTB, MS4A1, NABP1, NKAIN1, NPNT, NPY1R, PARD6B, PDE3B, PDGFRA, PIM1, PKIA, PNOC, POU2AF1, PPM1H, PRKCB, PRKCQ, PTGIS, PTPRC, PTPRCAP, RERG, RETREG1, RGS22, RIPOR2, S1PR4, SEL1L3, SELL, SH2D1A, SH3BGR, SIAH2, SIT1, SLAMF1, SLAMF6, SLAMF7, SLC39A6, SULT2B1, SYT9, TCEAL1, TCL1A, TNFSF14, TPRG1, TRAT1, TTN, WNT3, ZAP70

Column: 13058_2020_1295_MOESM4_ESM.xlsx-LumA_vs_TNBC-Unnamed_1
Genes (23): ACTR3B, AR, ARFGEF3, ATL2, CCND1, CCNI, CERS6, ESR1, FOXA1, GLUD2, GPR160, GSTA2, GSTA5, INPP5J, KIF3B, KLK5, KRT4, NFIB, NOP2, SLC15A1, SPDEF, THSD4, XBP1

Column: 13058_2020_1295_MOESM4_ESM.xlsx-LumB_vs_TNBC-Unnamed_1
Genes (34): ALDOA, AR, ARFGEF3, C1orf210, CANT1, CERS6, DCPH1, ELOVL6, EPB41L5, ERGIC3, ESR1, ETV6, FLOT1, FOXA1, GPR160, GSPT1, GTF2H3, KIF3B, KLK5, KRT4, MBNL1, MBNL3, NEU1, NFIB, PPM1H, PXMP2, SERINC3, SPDEF, SPRED2, TAF4B, TRAF3, VPS25, XBP1, XTBD1

Column: 13058_2020_1295_MOESM4_ESM.xlsx-Her2_vs_TNBC-Unnamed_1
Genes (27): AR, ARFGEF3, BCAS1, CCKBR, CEACAM6, CEACAM7, CERS6, CPD, EDN3, ERBB2, FOXA1, GPR160, GRB7, IGF2BP2, IGF2BP3, KLK5, LASP1, NANOS1, NRG2, RAB27B, SLC6A2, SPDEF, SPRED2, SRCIN1, STX3, TP53INP2, XBP1

Column: 13058_2020_1295_MOESM4_ESM.xlsx-ER_vs_ER--Unnamed_1
Genes (19): ACE2, AFF3, ALPK3, CD82, DSC2, ERBB2, ESR1, FABP7, GATA3, GREB1, ID4, ITGA8, KRT4, NCS1, NFIB, PLCB4, S100A8, SERPINA3, SOX11

Column: 13058_2020_1295_MOESM4_ESM.xlsx-High_Grade_vs_Low_Grade-Unnamed_1; 13058_2020_1295_MOESM6_ESM.xlsx-Table_S2_2-Unnamed_6
Genes (5): AMIGO1, BTRC, CHST1, KCND3, SIK3

Column: 13058_2020_1295_MOESM4_ESM.xlsx-High_TILs_vs_Low_TILs-Unnamed_1; 13058_2020_1295_MOESM6_ESM.xlsx-Table_S2_2-Unnamed_9
Genes (59): BTLA, CCL13, CCL19, CCL5, CCR2, CCR5, CCR7, CD19, CD27, CD38, CD3D, CD3G, CD48, CD5, CD6, CD79B, CTLA4, CXCL10, CXCL11, CXCL9, CXCR6, ETV7, FCRL3, FGB, FGG, GRP, ICAM4, IGL, IGLL1, IGLL5, IRF4, ITGA10, ITGA11, ITK, KCNA3, KLRC1, KLRD1, LAMP3, LAMP5, LCK, LTB, MAL, MYT1, NAV3, NEDD4L, NKAIN1, PNOC, PRKCB, PTPRCAP, RGS22, S1PR4, SH2D1A, SLAMF6, SLAMF7, SULF2, TNFSF14, TRAT1, XCL1, ZAP70

Column: 13058_2020_1295_MOESM15_ESM.xlsx-Sheet_1_-_Table_3__Best_miRNAs-Unnamed_2
Caption: Additional file 15: Table S7. Experimental Support for miRNA and Gene Target Interaction. Prediction Differentially abundant tumor interstitial fluid miRNAs and their experimentally validated intracellular gene targets with support from MiRTarBase (Chou et al., 2017), release 7.0
Genes (28): BCL11B, BTLA, BTRC, CCND1, CD3G, CERS6, CGN, DOC2A, ELOVL6, EPB41L5, ESR1, FLOT1, GATA3, KLRC4, LAMP3, LTB, NKAIN1, NPNT, PARD6B, RERG, RETREG1, RGS22, SERINC3, SLC39A6, SYT9, THSD4, TPRG1, XTBD1

Column: 13058_2020_1295_MOESM6_ESM.xlsx-Table_S3_1-Unnamed_1
Caption: Additionally, 15 miRNAs were shared by these two contrasts, here among miR-301—see Additional file **6**  Additional file 6: Table S3. Set-wise Results of Differentially Abundance/Expression Analysis. List of differentially expressed intracellular mRNAs and interstitial fluid miRNAs from pairs which were either common across sets (Table S3.1) or unique to sets (Table S3.2)
Genes (38): BTLA, CCL19, CCL5, CCR5, CCR7, CD19, CD27, CD38, CD3D, CD3G, CD48, CD5, CD6, CD79B, CXCL9, CXCR6, FCRL3, IGL, IGLL1, IGLL5, IRF4, ITK, KCNA3, LAMP3, LCK, LTB, NKAIN1, PNOC, PRKCB, PTPRCAP, RGS22, S1PR4, SH2D1A, SLAMF6, SLAMF7, TNFSF14, TRAT1, ZAP70

Column: 13058_2020_1295_MOESM6_ESM.xlsx-Table_S2_2-Unnamed_1
Genes (17): BCAS1, CCKBR, CEACAM6, CEACAM7, CPD, EDN3, GRB7, IGF2BP2, IGF2BP3, LASP1, NANOS1, NRG2, RAB27B, SLC6A2, SRCIN1, STX3, TP53INP2

Column: 13058_2020_1295_MOESM6_ESM.xlsx-Table_S2_2-Unnamed_2
Genes (11): ACTR3B, ATL2, CCND1, CCNI, GLUD2, GSTA2, GSTA5, INPP5J, NOP2, SLC15A1, THSD4

Column: 13058_2020_1295_MOESM6_ESM.xlsx-Table_S2_2-Unnamed_3
Genes (20): ALDOA, C1orf210, CANT1, DCPH1, ELOVL6, EPB41L5, ERGIC3, ETV6, FLOT1, GSPT1, GTF2H3, MBNL1, MBNL3, NEU1, PXMP2, SERINC3, TAF4B, TRAF3, VPS25, XTBD1

Column: 13058_2020_1295_MOESM6_ESM.xlsx-Table_S2_2-Unnamed_4
Genes (14): ACE2, AFF3, ALPK3, CD82, DSC2, FABP7, GREB1, ID4, ITGA8, NCS1, PLCB4, S100A8, SERPINA3, SOX11

Column: 13058_2020_1295_MOESM6_ESM.xlsx-Table_S2_2-Unnamed_5
Genes (21): CCL13, CCR2, CTLA4, CXCL10, CXCL11, ETV7, FGB, FGG, GRP, ICAM4, ITGA10, ITGA11, KLRC1, KLRD1, LAMP5, MAL, MYT1, NAV3, NEDD4L, SULF2, XCL1

Column: 13058_2020_1295_MOESM6_ESM.xlsx-Table_S2_2-Unnamed_7
Genes (64): AIM2, ASB2, ATP8A1, BCL11A, BCL11B, BLK, C3, CCL2, CCL21, CD8B, CFH, CFHR3, CGN, CHST8, CR2, CXCL13, CXCR5, CYTIP, DEPP1, DOC2A, EEF1A2, FAM234B, H2AJ, HEXIM2, IGF1, IKZF3, IL33, IL7R, IRF8, IRX5, KCNE4, KLRC4, LCP1, LDLRAD2, MS4A1, NABP1, NPNT, NPY1R, PARD6B, PDE3B, PDGFRA, PIM1, PKIA, POU2AF1, PRKCQ, PTGIS, PTPRC, RERG, RETREG1, RIPOR2, SEL1L3, SELL, SH3BGR, SIAH2, SIT1, SLAMF1, SLC39A6, SULT2B1, SYT9, TCEAL1, TCL1A, TPRG1, TTN, WNT3
